Paper: PMC3543286
Gene lists read by software from the paper's tables and supplementary files (Rummagene). Names were converted to human gene symbols, whatever the organism studied; row order is not kept.

Column: 1476-511X-11-172.nxml--Gene_symbol
Caption: including PPAR alpha (PPARα), RXR alpha (RXRα), RXR gamma (RXRγ), HNF6, and HNF1ß (Table **3**)  Expression ratios of lipid metabolism-related genesRatiot1:t0PPARARXRARXRGHNF6HNF1BMOGAT3MOGAT2DGAT1PLTPABCG5SOAT1
Genes (11): ABCG5, DGAT1, HNF1B, MOGAT2, MOGAT3, ONECUT1, PLTP, PPARA, RXRA, RXRG, SOAT1
